Source: Rummagene, which extracts columns of genes from supplementary tables. Genes are given as human symbols even where the study used another organism, and not in the table's order.

Genes (6): DDX21 EIF4A2 IPO5 MX2 NPM1 SNAI2
Column: fmicb-11-01129.nxml--Gene_product
Caption: from PK-15 cells by use of specific primers. The primers used are summarized in **Table 1**  List of primers used for cloning in the studyCaphnRNPCNPM1DDX21IPO5EIF4A2SNAI2MX2

Paper: PMC7283462
